Paper: PMC4123081
Source: Rummagene, which extracts columns of genes from supplementary tables. Genes are given as human symbols even where the study used another organism, and not in the table's order.

Column: cddis2014287a.nxml--Targets_relevant_to_apoptosis
Genes (13): ANXA2, BCL2, BCL2L11, CAMK2G, CASP3, CASP9, HSPD1, MFF, MYB, PDCD4, PRKCE, SIRT1, TP53
